Source: Rummagene, which extracts columns of genes from supplementary tables. Genes are given as human symbols even where the study used another organism, and not in the table's order.

Genes (11): PDZD11 HNRNPAB JUP SERF2 PFN1 TUBA1C CFL1 HSPA9 EZR PPIA H1-2
Column: v1.xml-Table_2-Unnamed_1

Paper: PMC3832954
